Source: Rummagene, which extracts columns of genes from supplementary tables. Genes are given as human symbols even where the study used another organism, and not in the table's order.

Genes (74): CD151, PAX2, MAGI2, NPHS1, NEU1, NPHP4, OCRL, COQ6, MYO1E, ITGB4, TP53RK, WT1, TPRKB, CRB2, LAGE3, ANKFY1, CUBN, NUP205, AVIL, NUP133, MAFB, NUP107, PMM2, PDSS2, ARHGDIA, COQ8B, PODXL, SYNPO, DGKE, COQ2, SCARB2, ITGA3, ITSN1, CFH, SGPL1, ALG1, NPHS2, MYH9, NUP85, KANK4, LAMB2, TRPC6, XPO5, ACTN4, NUP93, APOL1, CLCN5, PTPRO, KANK1, COL4A5, E2F3, COL4A4, COL4A3, TTC21B, GAPVD1, ITSN2, KANK2, INF2, LMX1B, FAT1, TNS2, ZMPSTE24, TBC1D8B, CD2AP, SMARCAL1, WDR73, LMNA, ARHGAP24, EMP2, LAMA5, ANLN, NUP160, DLC1, OSGEP
Column: 467_2022_5440_MOESM1_ESM.docx-0-Gene
Caption: Mutations in 7 nuclear pore associated genes, NUP85, NUP**1**  Supplementary file1 (DOCX 3058 KB)

Paper: PMC9489583
